Source: Rummagene, which extracts columns of genes from supplementary tables. Genes are given as human symbols even where the study used another organism, and not in the table's order.

Genes (5): GRN, SMPD1, EIF2AK3, TREM2, GBA1
Column: fneur-12-679927.nxml--Gene
Caption: Emerging findings have implicated numerous genes in AR disease and neurodegeneration (see **Table 2**)  Summary table of the main genes associated with AR disease and NDDs (genes with significant evidence supporting association selected)GBA1SMPD1GRNTREM2EIF2AK3

Paper: PMC8211888
